Paper: PMC8776195
Source: Rummagene, which extracts columns of genes from supplementary tables. Genes are given as human symbols even where the study used another organism, and not in the table's order.

Column: ijerph-19-00711.nxml--What
Caption: According to the model decisions of the scope of all discussed motor learning approaches, **Table 1**  Summary of the motor learning models including the original model claims and objectives of researchExternalRLDBLMSEMGSVPCIDL
Genes (6): RELN, EDAR, RAD21, ENO3, NDUFB6, MCF2
